Paper: PMC5564541
Source: Rummagene, which extracts columns of genes from supplementary tables. Genes are given as human symbols even where the study used another organism, and not in the table's order.

Column: oncotarget-08-47020.nxml--Unnamed_0
Caption: 11 ATF**3**  Univariate and multivariate analysis of target genes for overall survival in colon cancer patientsHRSPTBN2Low versus highDUSP14CCNJLCEACAM1STC2ULBP2TOMM34C20rf48PARM1HDCHLF
Genes (11): CCNJL, CEACAM1, DUSP14, HDC, HLF, HR, PARM1, SPTBN2, STC2, TOMM34, ULBP2
